Source: Rummagene, which extracts columns of genes from supplementary tables. Genes are given as human symbols even where the study used another organism, and not in the table's order.

Genes (2440): AAK1 AAMP AARS1 ABCA10 ABCA3 ABHD12 ABHD14A-ACY1 ABHD17B ABHD2 ABL1 ABL2 ACAA1 ACAA2 ACACA ACER3 ACLY ACOX3 ACP3 ACSBG1 ACSF2 ACSL4 ACSL6 ACTB ACTG1 ACTR2 ACVR1B ACVR2B ACVRL1 ADAM19 ADAM9 ADAR ADARB1 ADCY3 ADD1 ADD3 ADGRB2 ADIPOR2 ADNP2 ADO ADPRS ADRM1 ADSS2 AEBP2 AFAP1 AFF1 AFF4 AGAP3 AGO1 AGO3 AGO4 AGPAT3 AGPAT4 AHCY AHCYL1 AHNAK AIP AKAP13 AKAP6 AKAP8L AKAP9 AKIRIN2 AKT1S1 AKT2 ALDH18A1 ALDH1A2 ALG10B ALG2 ALKBH5 ALMS1 ALYREF AMDHD2 AMFR AMMECR1 AMOT AMOTL2 ANKFY1 ANKLE2 ANKRD11 ANKRD12 ANKRD27 ANKRD40 ANKRD52 ANKS6 ANP32A ANPEP AP1B1 AP1G1 AP1G2 AP1S1 AP2B1 AP2M1 AP2S1 AP3M1 APBB2 APC APEX1 APH1A APP APPBP2 APRT AQP4 AREL1 ARF6 ARFGEF2 ARHGAP1 ARHGAP19 ARHGAP21 ARHGAP23 ARHGAP29 ARHGAP31 ARHGAP32 ARHGAP35 ARHGAP5 ARHGDIA ARHGEF12 ARHGEF15 ARHGEF40 ARHGEF6 ARID1A ARID1B ARID5B ARIH2 ARK2C ARL16 ARL5B ARL6IP1 ARL8A ARLN ARPP19 ARRDC3 ARRDC4 ASAH1 ASAP2 ASCC3 ASF1B ASH1L ASMT ASMTL ASNS ASNSD1 ASPH ASPM ATE1 ATF6B ATF7 ATF7IP ATG5 ATL3 ATM ATMIN ATN1 ATP13A1 ATP13A3 ATP1A1 ATP1B1 ATP2A2 ATP2C1 ATP5F1A ATP5F1B ATP5F1D ATP5MJ ATP5PO ATP6AP2 ATP6V1B2 ATP6V1C1 ATP9A ATRX ATXN1 ATXN1L ATXN2L ATXN7 ATXN7L3 ATXN7L3B AURKB AUTS2 AVL9 AXL AZIN1 B3GNT5 B4GALNT3 B4GALT1 B4GALT2 BABAM1 BACC1 BAHCC1 BAHD1 BAZ2A BBS2 BCAR1 BCAS1 BCAT1 BCL11A BCL2 BCL2L11 BCL9 BDKRB2 BEND6 BHLHE22 BIRC3 BIRC6 BLOC1S6 BLTP1 BLTP2 BLVRB BMP4 BMPR2 BNIP2 BNIP3L BOK BRCA1 BRD1 BRD2 BRD4 BRPF3 BRSK1 BRSK2 BSDC1 BSG BSN BTAF1 BTF3L4 BTG1 BTG2 BTRC BUB1 BUB3 BZW1 C11orf24 C14orf119 C19orf25 C1QBP C1orf35 C21orf58 C22orf42 C2CD2 C3orf70 C5orf15 C6orf120 C6orf47 C6orf62 C8orf33 CACNA2D4 CAD CADM1 CALM1 CALM3 CALR CALU CAMKK2 CAMTA2 CAND1 CANT1 CAP1 CAPN1 CAPN15 CAPRIN1 CARD10 CASKIN1 CASP3 CAV1 CAV2 CAVIN1 CBFB CBL CBLL1 CBR3 CBS CBX2 CBX3 CBX5 CBX6 CBX7 CC2D1A CC2D1B CCAR1 CCAR2 CCDC102B CCDC117 CCDC14 CCDC180 CCDC186 CCDC43 CCDC50 CCDC6 CCDC71L CCDC88C CCN2 CCNA2 CCNB1 CCND1 CCND2 CCNG1 CCPG1 CCSAP CCT2 CCT3 CCT4 CCT5 CCT7 CD164 CD2AP CD2BP2 CD4 CD47 CD59 CD63 CD74 CD9 CDC25A CDC25B CDC25C CDC27 CDC40 CDC42BPA CDC42EP1 CDC42EP2 CDC50A CDC5L CDC7 CDC73 CDCA4 CDCA5 CDCA7 CDCP1 CDH13 CDK1 CDK13 CDK16 CDK17 CDK19 CDK2 CDK2AP2 CDK4 CDK5RAP2 CDKN1A CDKN1B CDKN2A CDKN2AIP CDR2L CDV3 CEBPZOS CELF1 CELF2 CELSR2 CEMIP CENPB CENPM CEP250 CEP350 CEP43 CEP55 CEP68 CEP72 CEP76 CEP89 CEP97 CERK CERS2 CFAP97 CFD CFL1 CHAMP1 CHCHD10 CHCHD5 CHD1 CHD1L CHD2 CHD3 CHD9 CHDH CHIC1 CHMP7 CHORDC1 CHST1 CHST12 CHTF18 CIB1 CIC CIPC CIRBP CISH CIT CITED2 CITED4 CIZ1 CKAP4 CKB CLEC16A CLIP4 CLK2 CLN6 CLNK CLPTM1L CLPX CLTC CLUH CMBL CMIP CMKLR1 CMTM3 CMTM4 CMTM6 CMTR2 CNIH1 CNNM4 CNOT1 CNOT12 CNOT2 CNOT4 CNOT6 CNOT9 COA3 COG6 COG8 COIL COL12A1 COL18A1 COL19A1 COL6A1 COLGALT1 COMMD1 COMMD8 COPG1 COPG2 CORO1C CORO2B COX11 CPA4 CPD CPSF7 CPT1A CPT2 CRAMP1 CREB3L2 CREBBP CREBL2 CRKL CRMP1 CRTAP CRTC2 CRTC3 CRY2 CRYBG3 CSDE1 CSNK1A1 CSNK1D CSNK1E CSNK1G3 CSNK2A1 CSNK2A2 CSRNP2 CSTF3 CTBP1 CTCF CTDNEP1 CTDSP2 CTDSPL2 CTNNA1 CTNNB1 CTNNBIP1 CTNND1 CTSB CTSD CTSH CTTN CTXN1 CUL5 CUTA CUX1 CXCL12 CXCL5 CXXC1 CYB561 CYB5B CYB5R4 CYBRD1 CYRIB CYSTM1 CYTH3 CZIB DAD1 DAGLA DAP DAP3 DAZAP2 DBI DBNL DCAF10 DCAF13 DCAF7 DCAF8 DCHS1 DCLRE1B DCP1A DCTD DCTN5 DDA1 DDAH1 DDHD1 DDOST DDX18 DDX3X DDX47 DDX49 DDX51 DDX6 DEDD DEF8 DEK DERL1 DEUP1 DGAT1 DGCR2 DGKE DHCR24 DHTKD1 DHX15 DHX30 DHX57 DIAPH1 DICER1 DIPK1B DIRAS1 DKK2 DKK3 DLC1 DLG5 DLGAP4 DLGAP5 DMAC2L DMPK DMTF1 DNAAF5 DNAJA3 DNAJB1 DNAJB12 DNAJB14 DNAJC5 DNASE2 DND1 DNLZ DNMT3A DNTTIP1 DOCK6 DOCK8 DOCK9 DOT1L DPF1 DPF2 DPH3 DPP9 DPYSL5 DSC3 DSG2 DSP DTX3 DUS1L DUSP1 DUSP11 DUSP16 DUSP5 DUSP8 DVL1 DYNC1H1 DYNC1I2 DYNC2H1 DYNLL2 DYRK1B DYRK2 E2F1 E2F3 E2F4 EARS2 ECHDC1 EEF1A1 EEF1A2 EEF1D EEF2 EEIG1 EFCAB7 EFHD1 EGFR EGR1 EHD2 EHF EIF1 EIF2AK4 EIF2S3 EIF3B EIF3H EIF4A1 EIF4E2 EIF4EBP2 EIF4G1 EIF4G2 EIF4G3 EIF4H ELAVL1 ELAVL4 ELF3 ELF4 ELK4 ELMO2 ELMOD3 ELOA EMC1 EMC3 EMD EMG1 EML4 EMP2 ENDOD1 ENSA ENTPD4 ENTREP3 EP300 EPHA4 EPHA7 EPHB4 EPM2AIP1 EPN1 EPOR ERBB2 ERCC1 ERF ERG28 ERGIC3 ERH ERICH1 ERN1 ESPL1 ESR1 ESRRA ESYT1 ETF1 ETHE1 ETS1 ETS2 EVC EVI5 EWSR1 EXD2 EXO1 EXOC1 EXOC6 EXOC7 EXOC8 EXOSC10 EXOSC6 EXTL3 FADD FADS3 FAM120A FAM120AOS FAM120B FAM120C FAM168A FAM168B FAM193B FAM204A FAM20B FAM222B FAM78A FAM89B FANCD2 FAR1 FASN FAU FBL FBLIM1 FBLN1 FBXL19 FBXL4 FBXL8 FBXO28 FBXO3 FBXO34 FBXO45 FBXO46 FBXW11 FBXW2 FBXW5 FBXW7 FCGRT FDFT1 FDXR FECH FEM1A FEN1 FEZ1 FGF2 FGFR1OP2 FGFR2 FGFR3 FGFRL1 FICD FIP1L1 FITM2 FKBP15 FKBP1B FKBP8 FKBP9 FLNA FLNB FLNC FLOT1 FLRT2 FLT1 FMNL3 FN1 FNDC1 FNDC3B FOS FOSL2 FOXC1 FOXK1 FOXK2 FOXM1 FOXP1 FOXP2 FRMD6 FTL FURIN FUS FYRD1 FZD1 FZD4 FZD5 FZD8 G3BP1 G6PD GABARAP GABBR1 GAD1 GALNT2 GAN GANAB GAPVD1 GAS1 GAS2L1 GAS7 GBA2 GCC2 GCLC GCN1 GCSAM GDAP2 GDI1 GET1 GFAP GFER GFM1 GFPT1 GFRA1 GGNBP2 GGPS1 GHITM GID4 GIGYF1 GIGYF2 GIMAP6 GINS1 GIT1 GJD2 GLE1 GLIS2 GLMN GLS GLUL GLYR1 GMEB1 GMFB GMPPB GMPS GNAO1 GNAS GNB1 GNB5 GNG12 GNL3L GOLGA3 GOLGA7 GOLGB1 GOLIM4 GOPC GORASP1 GOSR2 GOT1 GPATCH2L GPATCH8 GPBP1L1 GPC6 GPD2 GPR137 GPR3 GPRC5A GPRIN1 GPSM1 GPX4 GRAMD1A GRAP2 GRIA1 GRIN2B GRINA GRIPAP1 GRSF1 GSDMD GSE1 GSK3B GSN GSR GSS GTF2A1 GTF2B GTF3C1 GTF3C2 GTF3C3 GTPBP10 GTPBP3 GUCD1 H1-4 H1-6 H2AC13 H2AC17 H2AC19 H2AC25 H2AX H2BC15 H2BC21 H2BC5 H3-3B H3C10 H3C14 H3C15 H3C2 H3C3 H4C14 H4C5 H6PD HACD3 HAP1 HAPSTR1 HAS3 HAX1 HCFC1 HCFC1R1 HCLS1 HDAC2 HDAC7 HDDC2 HDDC3 HDGF HDGFL2 HEATR5B HECTD1 HECTD3 HEG1 HELZ HERC1 HERPUD2 HES4 HEXA HEXIM1 HGSNAT HIF1A HIF1AN HIPK1 HIVEP1 HIVEP2 HLA-E HLF HMG20A HMGA1 HMGCS1 HMGXB3 HNF1B HNRNPA0 HNRNPA1 HNRNPA2B1 HNRNPAB HNRNPC HNRNPD HNRNPH1 HNRNPH2 HNRNPK HNRNPM HNRNPU HNRNPUL1 HNRNPUL2 HOMER2 HOXA7 HOXA9 HOXB4 HOXC10 HOXC6 HPCA HPRT1 HRH2 HS2ST1 HS6ST1 HS6ST3 HSD17B12 HSP90AA1 HSP90B1 HSPA12A HSPA1A HSPA4 HSPA5 HSPA8 HSPD1 HTT HUWE1 HYAL2 HYOU1 IARS1 IBA57 ICA1L ICE1 IDI1 IER5 IFNG IFT43 IFT57 IGF1R IGF2 IGF2BP1 IGFBP4 IGFBP5 IKZF5 IL11 IL1A ILF2 ILF3 IMP3 IMPDH1 ING5 INO80 INO80E INPP4B INPP5J INPPL1 INSIG1 INSR INTS14 IP6K1 IP6K2 IPO9 IRF1 IRF2BP2 IRF2BPL IRF3 IRGQ IRS1 IRS2 IRS4 ISL2 ISOC2 IST1 ISYNA1 ITGA11 ITGB1 ITGB5 ITPK1 ITPKB ITPRID2 ITSN2 JAK1 JAK2 JARID2 JMJD1C JMJD4 JMY JPH1 JPT1 JRK JUN JUNB KARS1 KAT6A KAT7 KBTBD8 KCNJ11 KCNMA1 KCTD12 KCTD15 KCTD17 KCTD2 KDELR1 KDM2A KDM3B KDM4A KDM5A KDM5B KDM5C KDM6A KDM6B KDSR KHSRP KIAA0040 KIAA0232 KIAA0319L KIAA0513 KIAA0930 KIAA1549 KIAA1671 KIAA2013 KIF18B KIF1A KIF1B KIF1C KIF21A KIF23 KIF3A KIF5B KLC2 KLF10 KLF11 KLF12 KLF3 KLF6 KLF9 KLHDC3 KLHL11 KLHL15 KLHL18 KLHL26 KLHL5 KMT2A KMT2B KMT2C KMT2D KMT2E KNDC1 KPNA4 KPNA6 KPNB1 KRABD3 KRIT1 KTI12 L2HGDH LAMA4 LAMA5 LAMC1 LANCL1 LARP1 LARP4 LARS2 LASP1 LATS1 LATS2 LBR LCOR LCORL LCP1 LDHA LDHB LDOC1 LECT2 LENG8 LEPR LEPROTL1 LIG3 LIMD2 LIMK1 LIN7C LITAF LLPH LMAN1 LMBR1 LMBR1L LMF2 LMNB2 LMO4 LMTK2 LMX1B LNPEP LNPK LONP1 LONRF1 LONRF2 LONRF3 LOX LOXL2 LPAR6 LPCAT2 LPIN3 LPL LRFN1 LRFN5 LRP10 LRRC32 LRRC40 LRRC41 LRRC42 LRRC47 LRRC58 LRRC59 LRRC8A LRRC8C LRRK1 LSAMP LSG1 LSM12 LSM14A LSS LTAP1 LTB4R2 LTBP2 LTBP4 LUC7L3 LUZP1 LY6K LYL1 LYN LYRM2 LYSMD3 LZTFL1 MAEA MAF1 MAGED1 MAGEH1 MAGI1 MAGI2 MAL2 MAML1 MAML2 MAP1A MAP1B MAP3K11 MAP3K14 MAP3K3 MAP3K5 MAP3K6 MAP3K7 MAP3K9 MAP4 MAPK14 MAPK4 MAPK6 MAPK7 MAPK8IP2 MAPKAPK2 MAPKBP1 MARCHF3 MARCKSL1 MARK2 MASP1 MAST2 MAT2A MATR3 MAVS MAZ MBD1 MBD6 MBNL1 MBOAT7 MBTPS1 MCAT MCCC2 MCL1 MCM5 MCM7 MCMBP MCRIP1 MCUR1 MDC1 MDFIC MDGA1 MDM2 MDM4 MECOM MECP2 MED10 MED12L MED13L MED16 MED24 MED29 MED8 MEF2A MEF2D MEGF6 MEGF8 MEIS2 MEPCE METRNL METTL14 METTL22 METTL9 MEX3C MEX3D MFAP3 MFAP3L MFGE8 MFSD6 MGAT4A MGMT MGRN1 MIB1 MICAL2 MICU2 MID1 MIDN MIEF1 MIER2 MIF MIMS1 MINK1 MKI67 MKNK2 MLEC MLLT6 MLXIP MMP14 MMP16 MMP2 MMRN2 MOB1A MOB2 MOB3A MPDU1 MPI MPPE1 MPRIP MPZL1 MRFAP1 MRM1 MRPL16 MRPL27 MRPL4 MRPL52 MRPS2 MRPS31 MRPS5 MRTFA MSANTD2 MSH2 MSH3 MSI2 MSL3 MSN MT-CO1 MT-CYB MT-ND2 MT-ND4 MT-ND4L MT-ND5 MT1E MT1M MTA2 MTAP MTCL2 MTDH MTF1 MTFR1L MTHFD1L MTMR4 MTPAP MTR MTREX MTRFR MTURN MTX3 MVB12B MVK MXI1 MYADM MYC MYH9 MYL6 MYL9 MYLIP MYLK MYLK2 MYNN MYO18A MYO1C MYO1E MYO5A MYO9A MYPOP N4BP2L2 NAA10 NAA50 NAA60 NACA NACC1 NAE1 NAP1L1 NAP1L4 NAP1L5 NARS1 NARS2 NAV1 NBR1 NCAM1 NCEH1 NCK2 NCKAP1 NCKAP5L NCOA2 NCOA5 NCOR1 NCSTN NDN NDRG4 NDST1 NDUFA10 NDUFA2 NDUFA7 NDUFA8 NDUFAF4 NDUFAF6 NDUFS8 NDUFV2 NECAB1 NECAB3 NECTIN1 NEDD4L NEDD8 NEIL3 NEK4 NEK6 NEK7 NEK9 NENF NES NET1 NF1 NFAT5 NFATC2 NFATC3 NFE2L1 NFE2L2 NFIB NFKBIA NHERF1 NHSL3 NICN1 NID1 NIN NIPA2 NIPSNAP1 NISCH NKRF NKTR NLN NLRC3 NME4 NOCT NOL9 NOP10 NOS3 NOTCH1 NOTCH2 NOTCH3 NOVA1 NOVA2 NPC2 NPDC1 NPFFR1 NPLOC4 NPRL2 NPTN NPTX1 NQO1 NR1H2 NR2F2 NR2F6 NREP NRIP1 NRM NRP1 NSD1 NSD2 NSD3 NSUN5 NUAK1 NUBP1 NUCKS1 NUDCD1 NUDCD3 NUDT21 NUDT3 NUFIP2 NUMB NUP133 NUP153 NUP160 NUP210 NUP43 NUP58 NUP62 NUP93 NXF1 NYNRIN OAF OCRL ODC1 OGA OGDH OGG1 OGT OLR1 OPA1 OPCML ORAI2 OTUD4 OTUD5 OTX1 OXA1L OXLD1 OXR1 P2RY11 PABIR1 PABPC1 PABPN1 PACS1 PACS2 PAF1 PAFAH1B1 PAFAH1B2 PAICS PAIP2B PALM2AKAP2 PALM3 PALS1 PAN3 PANK2 PANK3 PANX2 PAPPA PARD6B PARP1 PARP11 PARP4 PARP9 PASK PBX1 PBX2 PCBP1 PCDH10 PCDH19 PCDH8 PCDH9 PCNX2 PCNX3 PCSK6 PCYT1A PDCD11 PDCD1LG2 PDE10A PDE3A PDE7A PDHA1 PDIK1L PDK1 PDLIM1 PDP1 PDP2 PDS5B PDSS2 PDXDC1 PDZD11 PEA15 PEAR1 PEG3 PERP PEX11B PEX14 PEX26 PFKL PFKP PGAM5 PGAP4 PGBDF PGK1 PGM2L1 PGS1 PHACTR2 PHC3 PHF10 PHF12 PHF13 PHF19 PHF2 PHF20 PHF20L1 PHLDA1 PHLDB1 PHLDB2 PHLPP2 PI4K2A PI4KA PICALM PIGG PIGN PIGW PIK3CB PIK3R3 PIM1 PIM2 PIM3 PINK1 PINLYP PIP4K2B PITPNA PKD1 PKD2 PKM PKN1 PKN3 PKP4 PLA2G12A PLAAT3 PLAG1 PLAGL2 PLBD2 PLCG1 PLEKHA8 PLEKHB1 PLEKHB2 PLEKHF2 PLEKHG2 PLEKHG3 PLEKHH3 PLEKHM1 PLEKHM2 PLEKHO2 PLOD1 PLPP1 PLS3 PLXNA1 PMEPA1 PML PMM2 PNISR PNMT PNPLA8 PNPO PNRC1 POGZ POLA1 POLR1D POLR2A POLR2D POLR3A POLR3H POM121 POMP POU2F1 POU4F1 PPIG PPL PPM1A PPM1F PPM1G PPM1K PPP1CA PPP1CB PPP1CC PPP1R10 PPP1R11 PPP1R12A PPP1R15A PPP1R16A PPP1R3D PPP2R1B PPP2R2A PPP2R3A PPP4R2 PPP5C PPP6R1 PPRC1 PPT2 PRAG1 PRC1 PRCC PRDM1 PRDM4 PRDX6 PRELID3B PREPL PRKAB2 PRKACB PRKAR1B PRKCI PRKDC PRMT2IP PRMT6 PROB1 PROSER3 PRPF19 PRPF8 PRR14L PRR15 PRRC1 PRRC2A PRRC2B PRRC2C PRRG1 PRSS12 PRSS23 PRUNE1 PSAP PSAT1 PSD3 PSD4 PSMA2 PSMA4 PSMA7 PSMD10 PSMD11 PSMD8 PSME3IP1 PSMG2 PSMG4 PSRC1 PTBP1 PTBP3 PTCD3 PTDSS1 PTGFRN PTK2 PTMS PTOV1 PTP4A1 PTPA PTPN14 PTPN3 PTPN4 PTPRA PTPRF PTPRK PTX4 PUM1 PUS3 PXDN PXN PYGB QKI QSOX1 QTRT1 RAB11A RAB11FIP1 RAB11FIP3 RAB11FIP4 RAB11FIP5 RAB14 RAB21 RAB22A RAB34 RAB39B RAB3IP RAB4B RAB5B RAB5C RAB8B RABGEF1 RABGGTB RABL6 RAC1 RAC3 RACK1 RAD54L2 RAD9A RAF1 RALBP1 RAN RANBP1 RANBP2 RAP2C RAPGEF2 RAPGEF4 RASA1 RASIP1 RAVER1 RBBP4 RBBP7 RBFOX2 RBL1 RBM12 RBM15B RBM18 RBM23 RBM27 RBM33 RBM4 RBM47 RBM4B RBMS2 RBPJ RC3H1 RC3H2 RCAN1 RCC1 RCC2 RCN2 RCN3 RECQL4 RELA REPIN1 RETREG2 REV3L REXO4 RFK RFX7 RGL2 RGMB RGP1 RHBDD3 RHEBL1 RHOB RHOBTB1 RHOBTB3 RHOC RHOV RIC1 RICTOR RIF1 RIMOC1 RIN2 RIOK2 RIPK2 RIT1 RLF RLIM RMND5A RMND5B RNASEH1 RNF11 RNF111 RNF114 RNF138 RNF149 RNF169 RNF208 RNF213 RNF215 RNF220 RNF40 RNF41 RNF44 RNPEP RORB RPA2 RPAP1 RPL11 RPL13A RPL15 RPL22 RPL24 RPL28 RPL3 RPL36 RPL37A RPL41 RPL8 RPLP1 RPLP2 RPN2 RPP14 RPP40 RPRM RPS14 RPS19 RPS25 RPS6KB1 RPS8 RREB1 RRM2 RRN3 RRP7A RSBN1L RSRP1 RTL10 RTN4 RUFY2 RUNX1 RUSC1 RXRA S100A6 S100PBP S1PR1 SACK1B SACK1D SACK1H SAMD4B SAMD8 SAMD9L SAP130 SAP18 SAP30BP SAR1A SASH1 SBF1 SBF2 SBNO1 SBNO2 SCAF1 SCAF4 SCAMP2 SCAMP4 SCAMP5 SCARB1 SCD SCML1 SCML2 SCP2 SCRN1 SCRN2 SCYL1 SDCBP SEC11A SEC16A SEC24A SEC24C SEC61A1 SEC61G SEC63 SECISBP2L SELENON SEMA3F SEMA4A SEMA6B SENP3 SENP6 SERF2 SERINC1 SERPINH1 SERTAD3 SERTAD4 SESN1 SESN2 SET SETD1A SETD1B SETD2 SETD5 SETD7 SETDB1 SETX SF1 SF3A1 SF3A2 SF3B3 SF3B4 SFRP1 SFT2D2 SFXN2 SGCB SGMS2 SGPL1 SH2B1 SH2B3 SH3BP2 SH3BP5 SH3D19 SH3PXD2B SH3TC2 SHE SHMT2 SHOC2 SIGIRR SIN3A SIPA1L3 SIRAL2 SIRPA SIRT1 SIX4 SKA2 SKI SKIL SKP1 SLA SLAIN1 SLAMF7 SLC11A2 SLC12A8 SLC16A1 SLC19A1 SLC20A1 SLC20A2 SLC22A23 SLC23A2 SLC24A2 SLC25A10 SLC25A13 SLC25A23 SLC25A3 SLC25A36 SLC25A39 SLC27A4 SLC29A2 SLC30A7 SLC35A2 SLC35A4 SLC35B4 SLC35D2 SLC35F6 SLC38A1 SLC38A10 SLC38A2 SLC38A3 SLC38A7 SLC39A1 SLC39A11 SLC39A6 SLC3A2 SLC41A1 SLC44A1 SLC4A8 SLC5A6 SLC6A6 SLC6A8 SLC71A1 SLC7A1 SLC7A2 SLC7A6 SLC8A1 SLC9A1 SLF2 SLIT2 SLK SLTM SMAD2 SMAD3 SMAD4 SMAP1 SMARCAD1 SMARCAL1 SMARCC1 SMARCD1 SMARCD2 SMARCD3 SMG1 SMG5 SMG8 SMIM13 SMIM14 SMIM7 SMO SMOC1 SMYD4 SNAPC3 SNIP1 SNN SNRPD1 SNRPN SNTB2 SNX12 SNX25 SOCS5 SOCS7 SOD2 SON SOS1 SOWAHC SOX18 SOX4 SOX7 SP100 SPAG9 SPATA13 SPATA2 SPDEF SPECC1L SPEN SPHK2 SPIRE1 SPRED1 SPRING1 SPRTN SPRY1 SPRYD3 SPTAN1 SPTBN1 SPTBN2 SPTLC2 SRCAP SREBF2 SRF SRGAP1 SRPK2 SRPRA SRRD SRRM2 SRRT SRSF1 SRSF10 SRSF6 SRSF9 SSH1 SSH2 SSR1 SSRP1 SSU72 ST6GALNAC6 STAG2 STAM2 STARD4 STARD7 STAT2 STAT4 STAT6 STC2 STING1 STK16 STK24 STK25 STK4 STK40 STRADB STRN3 STX16 STX3 STX6 STXBP1 SUB1 SUCO SUGT1 SUMO3 SUN1 SUN2 SUPT16H SV2A SVIP SYAP1 SYMPK SYNCRIP SYNE2 SYT11 SYTL2 SZRD1 TACC1 TACC3 TAF10 TAF15 TAF5L TAGLN TAGLN2 TANC2 TAOK1 TAOK2 TAP2 TAPBP TARDBP TBC1D13 TBC1D14 TBC1D16 TBC1D22A TBC1D25 TBC1D9 TBCD TBCE TBKBP1 TBL1XR1 TBR1 TCAF1 TCEA3 TCERG1 TCF20 TCF7L2 TCTN1 TDP2 TEAD2 TEAD3 TENM3 TENT4A TENT5C TERF2 TES TET3 TEX2 TEX261 TEX30 TFAP2C TFEB TFIP11 TFPI TFRC TGFB1 TGFBI TGFBR1 TGFBR2 TGIF2 TGM2 TGOLN2 THAP11 THOC2 TICRR TIE1 TIGAR TIMM10B TIMM21 TIMP2 TINAGL1 TIPARP TLE3 TLN1 TLNRD1 TM2D2 TM9SF3 TMBIM6 TMCC1 TMED4 TMED8 TMEM109 TMEM11 TMEM129 TMEM144 TMEM154 TMEM164 TMEM177 TMEM178B TMEM181 TMEM196 TMEM237 TMEM25 TMEM250 TMEM258 TMEM59 TMEM63A TMEM64 TMEM65 TMEM70 TMEM94 TMEM97 TMOD3 TMX1 TMX3 TNC TNFAIP1 TNFRSF10B TNFRSF14 TNK2 TNKS2 TNPO1 TNPO2 TNPO3 TNRC6A TNRC6B TNRC6C TOB2 TOM1L2 TOMM20 TOMM34 TOP1 TOR1AIP2 TP53 TP53INP1 TPI1 TPM4 TPR TPRG1 TRAF4 TRAF7 TRAK1 TRAK2 TRAM1 TRAM2 TRAPPC4 TRAPPC5 TRIB1 TRIB2 TRIB3 TRIM11 TRIM23 TRIM25 TRIM28 TRIM65 TRIM71 TRIO TRIP13 TRPC4AP TRPS1 TRPV3 TSC1 TSC2 TSC22D1 TSC22D2 TSC22D3 TSKU TSLIG3A TSPAN14 TSPAN3 TSPO TSPYL1 TSPYL2 TST TTC3 TTC8 TTC9 TTF1 TTLL11 TTLL4 TTLL5 TTLL7 TTYH3 TUBA1B TUBA1C TUBB TULP4 TVP23B TXLNA TXNL1 TXNRD1 TYK2 U2AF1 U2SURP UBA1 UBA52 UBAP2 UBAP2L UBC UBE2B UBE2C UBE2D3 UBE2G1 UBE2J1 UBE2K UBE2L3 UBE2Q1 UBE2R2 UBE3B UBE3C UBN2 UBQLN1 UBQLN2 UBR1 UBR5 UCHL5 UCK2 UGCG UGGT1 UGT2B11 UGT8 UHMK1 ULK1 UNC13A UNC5B UNC80 UNK UPF1 URGCP USF3 USP1 USP18 USP2 USP21 USP22 USP3 USP31 USP32 USP34 USP36 USP40 USP48 USP49 USP54 UTRN VAMP2 VAPB VARS1 VARS2 VASP VAT1 VCP VCPIP1 VEGFA VEZF1 VGLL3 VHL VKORC1 VLDLR VMA21 VPS13C VPS26B VTA1 WAPL WARS1 WASF2 WASL WBP2 WDFY1 WDFY3 WDHD1 WDR20 WDR26 WDR3 WDR35 WDR4 WDR6 WDR82 WDR89 WDR90 WDTC1 WIPF2 WIZ WNK1 WRAP73 WRNIP1 WWC3 WWTR1 XKR6 XPO1 XPO4 XPO5 XPO6 XPO7 XPOT XRN1 XRN2 XTBD1 YEATS2 YES1 YIPF4 YIPF6 YKT6 YLPM1 YRDC YTHDF1 YTHDF3 YWHAB YWHAG YWHAH YWHAQ YWHAZ YY1 ZBED4 ZBTB18 ZBTB21 ZBTB3 ZBTB33 ZBTB34 ZBTB37 ZBTB38 ZBTB39 ZBTB4 ZBTB42 ZBTB6 ZBTB7A ZC3H11A ZC3H12C ZC3H18 ZC3H4 ZC3H7B ZCCHC14 ZCCHC18 ZCCHC2 ZDHHC14 ZDHHC18 ZDHHC23 ZDHHC9 ZFAND3 ZFAND5 ZFHX3 ZFP1 ZFP36L2 ZFP91 ZFR ZFYVE16 ZFYVE19 ZFYVE21 ZIC1 ZIC2 ZMAT2 ZMAT3 ZMYM3 ZMYND8 ZNF107 ZNF121 ZNF142 ZNF146 ZNF16 ZNF189 ZNF200 ZNF207 ZNF217 ZNF24 ZNF254 ZNF264 ZNF274 ZNF275 ZNF281 ZNF292 ZNF324 ZNF331 ZNF335 ZNF337 ZNF362 ZNF382 ZNF395 ZNF398 ZNF428 ZNF43 ZNF460 ZNF507 ZNF512B ZNF514 ZNF516 ZNF574 ZNF580 ZNF585A ZNF592 ZNF600 ZNF609 ZNF611 ZNF613 ZNF615 ZNF621 ZNF652 ZNF664 ZNF700 ZNF703 ZNF704 ZNF710 ZNF711 ZNF717 ZNF740 ZNF746 ZNF749 ZNF763 ZNF768 ZNF77 ZNF776 ZNF791 ZNF827 ZNF84 ZNF850 ZNF92 ZNFX1 ZP3 ZRANB2 ZRSR2 ZSCAN2 ZSWIM1 ZSWIM6 ZSWIM9 ZYX
Column: MOL2-19-2038-s006.xlsx-miRNA_targets-geneName

Paper: PMC12234381 (part 2 of 2)
